Paper: PMC13553918
Gene lists read by software from the paper's tables and supplementary files (Rummagene). Names were converted to human gene symbols, whatever the organism studied; row order is not kept.

Column: DataSheet1.xlsx-top_allDEGs_annotated-8hpi-GeneID
Genes (469): A2M, ABL2, ABLIM3, ACOD1, ACSL1, ACSL5, ADA, ADAMDEC1, ADAMTS15, ADAR, ADD3, ADGRE5, ADGRL2, AICDA, AK4, ALAD, ALDH1A2, ALS2CL, ANKRD1, ANXA5, APOL2, APOL3, AR, ARHGAP31, ASAP1, ASS1, ATF3, ATF4, ATF5, ATL3, ATP2B1, ATP2B4, ATP6V1A, ATP6V1B2, ATP8B4, ATXN7, AXL, BASP1, BATF2, BAZ1A, BAZ2B, BCAT1, BCL2A1, BHLHE40, BLTP3A, BST2, BTAF1, BTG1, BTG2, C1QTNF1, C1orf21, CA2, CACNA1E, CACNB4, CAT, CCL1, CCL2, CCL7, CCL8, CCND1, CCR1, CCR7, CCRL2, CD163, CD164, CD40, CD70, CD80, CD82, CD83, CDC42SE1, CDCA7L, CENPV, CFLAR, CHMP5, CHST15, CKB, CLEC4E, CLIC4, CLIP4, CMPK2, CMSS1, CMTR1, CNDP2, CNP, COLEC12, CPEB2, CREM, CRIM1, CSF1, CSF2, CSF2RB, CTPS1, CTSD, CTSS, CX3CR1, CXCL10, CXCL2, CXCL8, CXCL9, CXCR4, CYBC1, CYFIP1, DAPP1, DCAF12, DDI2, DDIT4L, DENND3, DHX58, DIP2B, DIRAS2, DNAJA1, DNAJB6, DOCK4, DRAM1, DTX3L, DUSP10, DUSP4, DUSP5, E2F1, EEF1AKMT3, EHD1, EIF2AK2, EIF4EBP1, ELOA, EMP3, EPSTI1, ETS2, ETV3, ETV3L, ETV5, EVA1A, EXOSC9, FANCA, FARSB, FGL2, FMNL3, FNIP2, FOSL2, FRY, FUT4, FYB1, GAPT, GBP1, GBP2, GBP3, GBP4, GBP7, GCA, GDF15, GK, GM2A, GPNMB, GPR35, GRAMD1B, GRAMD4, GRINA, GYPC, HCK, HELZ2, HERC5, HIF1A, HK2, HMOX1, HNF4G, ICAM1, IDO1, IFI16, IFI35, IFI44, IFI44L, IFI6, IFIH1, IFIT1, IFIT3, IFIT5, IFITM3, IFNAR1, IFNAR2, IGFBP3, IGFBP7, IGSF8, IL10RA, IL12RB2, IL13RA1, IL15RA, IL1A, IL1B, IL1RN, IL4I1, IL7, IPCEF1, IQGAP2, IRAK2, IRF1, IRF5, IRGQ, ISG15, ISG20, ITGA1, ITGAV, ITGB3, ITGB8, ITPR3, JAK1, JAK2, JUNB, KCNN4, KCP, KLF3, KLHL6, KMO, KYNU, LACTB, LAMP3, LAP3, LFNG, LGALS8, LGALS9, LHX2, LIPA, LNPEP, LPXN, LRP12, LYN, LYZ, MACC1, MAP3K5, MAP3K8, MAS1, MCL1, MED13L, MET, METTL1, MFSD2A, MGLL, MOV10, MPND, MPZL1, MSANTD3, MSC, MT1E, MTHFD2, MX1, MX2, N4BP1, NABP1, NAV3, NCF2, NCS1, NECTIN2, NFE2L2, NFIA, NFKB1, NFKBIA, NFKBIZ, NINJ1, NLRC5, NOTCH2, NR1H3, NR3C1, NRP1, NRP2, NUP160, OAS1, OAS2, OAS3, OASL, OAZ2, OGFRL1, OPTN, ORM1, P2RX4, P2RX7, PAK1, PARP10, PARP12, PARP4, PARP8, PCGF5, PDE4DIP, PDGFRL, PDXK, PECAM1, PGD, PHACTR3, PHF11, PIK3AP1, PIK3R3, PIM1, PIM3, PITPNA, PLAUR, PLCB1, PLD1, PLEK, PLIN2, PLSCR1, POPDC3, PPA1, PPARG, PPIF, PPM1H, PPP1R15A, PPP3CC, PRKCD, PRLR, PRRG4, PRSS12, PSD3, PTPRE, PTPRJ, PUM3, RAB39A, RAB42, RAI14, RALA, RAPGEF1, RARRES1, RASGEF1B, RASSF4, RBBP6, RBM47, RCSD1, RDX, REPIN1, RET, RFX5, RGL1, RGS16, RHOBTB3, RHOG, RIPK2, RND3, RNF144A, RNF19B, RNF213, RNF228, ROBO1, RSAD2, RUNX2, RXFP1, S100A11, SAMD4A, SAMD9, SAMD9L, SAMHD1, SAT1, SATB1, SCAMP1, SCD, SCLT1, SCPEP1, SDC4, SDCBP, SEMA3C, SERPINB2, SERPINB7, SERPINB8, SESN1, SESN3, SGTB, SH2B3, SH3BP2, SHFL, SHISA5, SIGLEC1, SIM1, SLC11A2, SLC15A4, SLC20A1, SLC25A37, SLC39A10, SLC39A14, SLC3A2, SLC41A2, SLC43A3, SLC44A1, SLC6A6, SLC7A2, SLCO5A1, SLFN5, SMAD3, SMIM3, SMS, SNX10, SOD2, SORL1, SP110, SPAG9, SPATS2L, SPHK1, SPOCD1, SQOR, SRGAP3, SRMS, SSH1, SSTR2, STAT1, STAT2, STAT3, STAT4, STEAP3, STX12, SUCNR1, SUSD6, TASL, TCF4, TDRD7, TENT4A, TENT5A, TFPI2, TGFBR2, THBD, THBS1, THSD7A, TLE4, TLR1, TM4SF19, TMEM106A, TMEM119, TMEM131L, TMEM138, TMEM37, TNC, TNFAIP2, TNFRSF1B, TNFSF14, TNFSF15, TNIP1, TNIP2, TNNT1, TOR1AIP1, TOR1B, TPRA1, TRIM22, TRIM38, TRIM5, TRIP12, TSPO, TTC39B, TTF2, TUBA4A, TUBGCP6, TXN, TXNRD1, TYMP, UBE2E1, UBE2L6, UNC93B1, UPP1, USP12, USP18, UXS1, VAT1, VOPP1, WARS1, WTAP, WWC2, XAF1, XIAP, ZBTB43, ZC3H12C, ZCCHC2, ZFYVE16, ZFYVE26, ZNF445, ZNF618, ZNFX1

Column: DataSheet1.xlsx-top_allDEGs_annotated-8hpi-hgnc_symbol; DataSheet1.xlsx-top_allDEGs_annotated-8hpi-Label
Genes (472): A2M, ABL2, ABLIM3, ACOD1, ACSL1, ACSL5, ADA, ADAMDEC1, ADAMTS15, ADAR, ADD3, ADGRE5, ADGRL2, AICDA, AK4, ALAD, ALDH1A2, ALS2CL, ANKRD1, ANXA5, APOL2, APOL3, AR, ARHGAP31, ASAP1, ASS1, ATF3, ATF4, ATF5, ATL3, ATP2B1, ATP2B4, ATP6V1A, ATP6V1B2, ATP8B4, ATXN7, AXL, BASP1, BATF2, BAZ1A, BAZ2B, BCAT1, BCL2A1, BHLHE40, BLTP3A, BST2, BTAF1, BTG1, BTG2, C1QTNF1, C1orf21, CA2, CACNA1E, CACNB4, CAT, CCL1, CCL2, CCL4, CCL4L2, CCL7, CCL8, CCND1, CCR1, CCR7, CCRL2, CD163, CD164, CD40, CD70, CD80, CD82, CD83, CDC42SE1, CDCA7L, CENPV, CFLAR, CHMP5, CHST15, CKB, CLEC4E, CLIC4, CLIP4, CMPK2, CMSS1, CMTR1, CNDP2, CNP, COLEC12, CPEB2, CREM, CRIM1, CSF1, CSF2, CSF2RB, CTPS1, CTSD, CTSS, CX3CR1, CXCL10, CXCL2, CXCL8, CXCL9, CXCR4, CYBC1, CYFIP1, DAPP1, DCAF12, DDI2, DDIT4L, DENND3, DHX58, DIP2B, DIRAS2, DNAJA1, DNAJB6, DOCK4, DRAM1, DTX3L, DUSP10, DUSP4, DUSP5, E2F1, EEF1AKMT3, EHD1, EIF2AK2, EIF4EBP1, ELOA, EMP3, EPSTI1, ETS2, ETV3, ETV3L, ETV5, EVA1A, EXOSC9, FANCA, FARSB, FGL2, FMNL3, FNIP2, FOSL2, FRY, FUT4, FYB1, GAPT, GBP1, GBP2, GBP3, GBP4, GBP7, GCA, GDF15, GK, GM2A, GOLGA8N, GPNMB, GPR35, GRAMD1B, GRAMD4, GRINA, GYPC, HCK, HELZ2, HERC5, HIF1A, HK2, HMOX1, HNF4G, ICAM1, IDO1, IFI16, IFI35, IFI44, IFI44L, IFI6, IFIH1, IFIT1, IFIT3, IFIT5, IFITM3, IFNAR1, IFNAR2, IGFBP3, IGFBP7, IGSF8, IL10RA, IL12RB2, IL13RA1, IL15RA, IL1A, IL1B, IL1RN, IL4I1, IL7, IPCEF1, IQGAP2, IRAK2, IRF1, IRF5, IRGQ, ISG15, ISG20, ITGA1, ITGAV, ITGB3, ITGB8, ITPR3, JAK1, JAK2, JUNB, KCNN4, KCP, KLF3, KLHL6, KMO, KYNU, LACTB, LAMP3, LAP3, LFNG, LGALS8, LGALS9, LHX2, LIPA, LNPEP, LPXN, LRP12, LYN, LYZ, MACC1, MAP3K5, MAP3K8, MAS1, MCL1, MED13L, MET, METTL1, MFSD2A, MGLL, MOV10, MPND, MPZL1, MSANTD3, MSC, MT1E, MTHFD2, MX1, MX2, N4BP1, NABP1, NAV3, NCF2, NCS1, NECTIN2, NFE2L2, NFIA, NFKB1, NFKBIA, NFKBIZ, NINJ1, NLRC5, NOTCH2, NR1H3, NR3C1, NRP1, NRP2, NUP160, OAS1, OAS2, OAS3, OASL, OAZ2, OGFRL1, OPTN, ORM1, P2RX4, P2RX7, PAK1, PARP10, PARP12, PARP4, PARP8, PCGF5, PDE4DIP, PDGFRL, PDXK, PECAM1, PGD, PHACTR3, PHF11, PIK3AP1, PIK3R3, PIM1, PIM3, PITPNA, PLAUR, PLCB1, PLD1, PLEK, PLIN2, PLSCR1, POPDC3, PPA1, PPARG, PPIF, PPM1H, PPP1R15A, PPP3CC, PRKCD, PRLR, PRRG4, PRSS12, PSD3, PTPRE, PTPRJ, PUM3, RAB39A, RAB42, RAI14, RALA, RAPGEF1, RARRES1, RASGEF1B, RASSF4, RBBP6, RBM47, RCSD1, RDX, REPIN1, RET, RFX5, RGL1, RGS16, RHOBTB3, RHOG, RIPK2, RND3, RNF144A, RNF19B, RNF213, RNF228, ROBO1, RSAD2, RUNX2, RXFP1, S100A11, SAMD4A, SAMD9, SAMD9L, SAMHD1, SAT1, SATB1, SCAMP1, SCD, SCLT1, SCPEP1, SDC4, SDCBP, SEMA3C, SERPINB2, SERPINB7, SERPINB8, SESN1, SESN3, SGTB, SH2B3, SH3BP2, SHFL, SHISA5, SIGLEC1, SIM1, SLC11A2, SLC15A4, SLC20A1, SLC25A37, SLC39A10, SLC39A14, SLC3A2, SLC41A2, SLC43A3, SLC44A1, SLC6A6, SLC7A2, SLCO5A1, SLFN5, SMAD3, SMIM3, SMS, SNX10, SOD2, SORL1, SP110, SPAG9, SPATS2L, SPHK1, SPOCD1, SQOR, SRGAP3, SRMS, SSH1, SSTR2, STAT1, STAT2, STAT3, STAT4, STEAP3, STX12, SUCNR1, SUSD6, TASL, TCF4, TDRD7, TENT4A, TENT5A, TFPI2, TGFBR2, THBD, THBS1, THSD7A, TLE4, TLR1, TM4SF19, TMEM106A, TMEM119, TMEM131L, TMEM138, TMEM37, TNC, TNFAIP2, TNFRSF1B, TNFSF14, TNFSF15, TNIP1, TNIP2, TNNT1, TOR1AIP1, TOR1B, TPRA1, TRIM22, TRIM38, TRIM5, TRIP12, TSPO, TTC39B, TTF2, TUBA4A, TUBGCP6, TXN, TXNRD1, TYMP, UBE2E1, UBE2L6, UNC93B1, UPP1, USP12, USP18, UXS1, VAT1, VOPP1, WARS1, WTAP, WWC2, XAF1, XIAP, ZBTB43, ZC3H12C, ZCCHC2, ZFYVE16, ZFYVE26, ZNF445, ZNF618, ZNFX1

Column: DataSheet1.xlsx-top_allDEGs_annotated-24hpi_LI-GeneID
Genes (480): A2M, ABHD12, ABL2, ABLIM3, ACSL1, ACSL5, ADA, ADAM17, ADAMDEC1, ADAMTS15, ADAP2, ADAR, ADD3, ADGRL2, ADI1, AGAP3, AGPAT4, AHR, ALAD, ALDH1A2, ANGEL1, ANKRD1, ANXA1, ANXA5, APOL2, APOL3, APOL6, ARHGAP31, ARL8A, ASAP1, ASS1, ATF3, ATF5, ATOX1, ATP2B4, ATP6V1A, ATP6V1B2, ATP6V1F, ATP8B4, AXL, BARX1, BATF2, BCL2A1, BCL6, BHLHE40, BMP6, BRI3BP, BST2, BTG1, C1orf21, C3AR1, CA2, CAB39L, CACNB4, CARD19, CARHSP1, CAT, CBLB, CCL2, CCL8, CCND1, CCR1, CD163, CD40, CD70, CD80, CD82, CD83, CD84, CDC42SE1, CDC45, CDCA7, CDCA7L, CDT1, CDV3, CDYL, CEBPB, CENPV, CFLAR, CHMP1B, CHMP5, CHST15, CLIC4, CMPK2, CMTR1, CNDP2, CNP, COL6A2, COL8A2, CORO1C, CRIM1, CSF2RB, CSRNP1, CTSD, CTSL, CTSS, CX3CR1, CXCL10, CXCL2, CXCL3, CXCL8, DAPK1, DCSTAMP, DDIT4L, DDX60, DHX58, DIP2B, DIRAS2, DNAJA1, DNAJB6, DNM1, DOCK4, DRAM1, DTX3L, DTX4, DUSP1, DUSP10, DUSP5, E2F1, EBF1, EEF1AKMT3, EHD1, EHD4, EIF2AK2, ELOA, EMP1, EMP3, EPSTI1, ESYT1, ETV3, ETV3L, ETV5, EXO1, FABP4, FABP5, FADS1, FADS2, FBLIM1, FERMT2, FKBP15, FLOT2, FLT3, FMNL3, FNIP2, FOSL2, FRY, FTL, FYB1, GAPT, GBP1, GBP3, GBP4, GCLM, GDF15, GFPT2, GINS2, GK, GLUL, GNA15, GNPDA1, GNS, GPNMB, GPR35, GRAMD4, GRINA, GSR, H3C1, HCK, HELZ2, HERC5, HERC6, HIF1A, HMOX1, HS6ST1, HSP90B1, ICAM1, IDO1, IFI16, IFI35, IFI44, IFI44L, IFI6, IFIH1, IFIT1, IFIT3, IFIT5, IFITM3, IFNAR1, IGFBP3, IGSF8, IL15RA, IL1B, IL1RN, IL4I1, IL7R, IPCEF1, IQGAP2, IRAK1, IRAK2, IRF1, IRF2, IRGQ, ISG15, ISG20, ITGA1, ITGAV, ITGB1, ITGB5, ITGB8, ITPR3, JAK1, JUNB, KCNN4, KCTD12, KLF3, KLF4, KLF6, KLHL12, KLHL6, KMO, KYNU, LAMC1, LAMP3, LAP3, LASP1, LAT2, LBH, LFNG, LGALS9, LGI2, LIMS1, LIPA, LMNA, LPXN, LRATD2, LRP12, LRRC45, LYN, LYZ, MAFB, MAFF, MAML2, MAP3K8, MARCKSL1, MAS1, MBD4, MCM3, MCM4, METTL1, MFSD2A, MGAT5, MGLL, MITF, MMP14, MOV10, MPP1, MPZL1, MRAS, MSANTD3, MSC, MSH6, MX1, MX2, MYLK, MYO1E, N4BP1, NABP1, NAV3, NECTIN2, NEDD9, NEK6, NFE2L2, NFKB1, NFKBIA, NIBAN2, NINJ1, NMT2, NPL, NQO1, NR1H3, NRP1, NRP2, NSMAF, NUCB2, OAS1, OAS2, OAS3, OASL, OAZ2, OGFRL1, P2RX4, P2RX7, PACSIN2, PAK1, PANX1, PAQR4, PAQR8, PARP10, PARP12, PARP14, PARP9, PCGF5, PCYT1A, PDE4DIP, PDGFRL, PFKFB2, PFKFB3, PGD, PGPEP1, PHACTR3, PHF11, PIK3AP1, PIK3R5, PIM3, PITPNA, PLAUR, PLEK, PLEKHB2, PLEKHO2, PLIN2, PLK3, PLSCR1, PLXNA1, PNPT1, POPDC3, POR, PPIF, PPM1H, PPM1K, PPP1R15A, PPP3CC, PRDX1, PRRG4, PRSS12, PSAP, PSD3, PTAFR, PTPRE, PTPRJ, RAB39A, RAB3D, RAB7B, RAI14, RALA, RAPGEF1, RARRES1, RASGEF1B, RASSF2, RASSF3, RBM47, RCSD1, RENBP, RFC4, RFTN1, RGL1, RGMB, RGS14, RGS18, RHBDF2, RHOG, RHOQ, RIGI, RIT1, RND3, RNF213, RNF228, ROBO1, RPS6KA2, RSAD2, S100A11, S1PR2, SAMD4A, SAMD9, SAMD9L, SAT1, SATB1, SCARB2, SDCBP, SEMA3C, SEMA6B, SEPTIN9, SERPINB2, SERPINB7, SERPINE2, SESN3, SGK1, SGTB, SH2B3, SH3BP2, SH3PXD2B, SHFL, SHISA5, SIGLEC1, SLC11A2, SLC1A3, SLC31A1, SLC36A1, SLC3A2, SLC43A3, SLC6A6, SLC7A2, SLFN5, SMIM3, SMYD3, SOD2, SORL1, SP110, SPAG9, SPEF2, SPHK1, SPIRE1, SPOCD1, SPTAN1, SQLE, SQOR, SRPX2, STAT1, STAT4, STK40, STX11, STX12, SUSD6, SWAP70, TALDO1, TCF4, TDRD7, TENT5A, TFPI2, TGIF1, THBD, THSD7A, TIFAB, TLK2, TLR1, TMEM106A, TMEM119, TMEM138, TMEM86A, TMTC1, TNFAIP2, TNFRSF1B, TNFSF15, TNIP1, TNIP2, TNNT1, TNS3, TOM1, TOR1B, TP53INP2, TPM4, TPRA1, TRIB1, TRIM21, TRIM22, TRIM5, TRPM8, TUBA1C, TUBA4A, TXN, TXNRD1, TYMP, UBE2L6, UNC93B1, USP12, USP18, UXS1, VASH1, VAT1, VAV3, VOPP1, WARS1, WASHC2C, WDR76, WTAP, XAF1, XIAP, ZC3H12C, ZCCHC2, ZFYVE16, ZNFX1

Column: DataSheet1.xlsx-top_allDEGs_annotated-24hpi_LI-hgnc_symbol; DataSheet1.xlsx-top_allDEGs_annotated-24hpi_LI-Label
Genes (483): A2M, ABHD12, ABL2, ABLIM3, ACSL1, ACSL5, ADA, ADAM17, ADAMDEC1, ADAMTS15, ADAP2, ADAR, ADD3, ADGRL2, ADI1, AGAP3, AGPAT4, AHR, ALAD, ALDH1A2, ANGEL1, ANKRD1, ANXA1, ANXA5, APOL2, APOL3, APOL6, ARHGAP31, ARL8A, ASAP1, ASS1, ATF3, ATF5, ATOX1, ATP2B4, ATP6V1A, ATP6V1B2, ATP6V1F, ATP8B4, AXL, BARX1, BATF2, BCL2A1, BCL6, BHLHE40, BMP6, BRI3BP, BST2, BTG1, C1orf21, C3AR1, CA2, CAB39L, CACNB4, CARD19, CARHSP1, CAT, CBLB, CCL2, CCL8, CCND1, CCR1, CD163, CD40, CD70, CD80, CD82, CD83, CD84, CDC42SE1, CDC45, CDCA7, CDCA7L, CDT1, CDV3, CDYL, CEBPB, CENPV, CFLAR, CHMP1B, CHMP5, CHST15, CLIC4, CMPK2, CMTR1, CNDP2, CNP, COL6A2, COL8A2, CORO1C, CRIM1, CSF2RB, CSRNP1, CTSB, CTSD, CTSL, CTSS, CX3CR1, CXCL10, CXCL2, CXCL3, CXCL8, DAPK1, DCSTAMP, DDIT4L, DDX60, DHX58, DIP2B, DIRAS2, DNAJA1, DNAJB6, DNM1, DOCK4, DRAM1, DTX3L, DTX4, DUSP1, DUSP10, DUSP5, E2F1, EBF1, EEF1AKMT3, EHD1, EHD4, EIF2AK2, ELOA, EMP1, EMP3, EPSTI1, ESYT1, ETV3, ETV3L, ETV5, EXO1, FABP4, FABP5, FADS1, FADS2, FBLIM1, FERMT2, FKBP15, FLOT2, FLT3, FMNL3, FNIP2, FOSL2, FRY, FTL, FYB1, GAPT, GBP1, GBP3, GBP4, GCLM, GDF15, GFPT2, GINS2, GK, GLUL, GNA15, GNPDA1, GNS, GOLGA8N, GPNMB, GPR35, GRAMD4, GRINA, GSR, H3C1, HCK, HELZ2, HERC5, HERC6, HIF1A, HMOX1, HS6ST1, HSP90B1, ICAM1, IDO1, IFI16, IFI35, IFI44, IFI44L, IFI6, IFIH1, IFIT1, IFIT3, IFIT5, IFITM3, IFNAR1, IGFBP3, IGSF8, IL15RA, IL1B, IL1RN, IL4I1, IL7R, IPCEF1, IQGAP2, IRAK1, IRAK2, IRF1, IRF2, IRF7, IRGQ, ISG15, ISG20, ITGA1, ITGAV, ITGB1, ITGB5, ITGB8, ITPR3, JAK1, JUNB, KCNN4, KCTD12, KLF3, KLF4, KLF6, KLHL12, KLHL6, KMO, KYNU, LAMC1, LAMP3, LAP3, LASP1, LAT2, LBH, LFNG, LGALS9, LGI2, LIMS1, LIPA, LMNA, LPXN, LRATD2, LRP12, LRRC45, LYN, LYZ, MAFB, MAFF, MAML2, MAP3K8, MARCKSL1, MAS1, MBD4, MCM3, MCM4, METTL1, MFSD2A, MGAT5, MGLL, MITF, MMP14, MOV10, MPP1, MPZL1, MRAS, MSANTD3, MSC, MSH6, MX1, MX2, MYLK, MYO1E, N4BP1, NABP1, NAV3, NECTIN2, NEDD9, NEK6, NFE2L2, NFKB1, NFKBIA, NIBAN2, NINJ1, NMT2, NPL, NQO1, NR1H3, NRP1, NRP2, NSMAF, NUCB2, OAS1, OAS2, OAS3, OASL, OAZ2, OGFRL1, P2RX4, P2RX7, PACSIN2, PAK1, PANX1, PAQR4, PAQR8, PARP10, PARP12, PARP14, PARP9, PCGF5, PCYT1A, PDE4DIP, PDGFRL, PFKFB2, PFKFB3, PGD, PGPEP1, PHACTR3, PHF11, PIK3AP1, PIK3R5, PIM3, PITPNA, PLAUR, PLEK, PLEKHB2, PLEKHO2, PLIN2, PLK3, PLSCR1, PLXNA1, PNPT1, POPDC3, POR, PPIF, PPM1H, PPM1K, PPP1R15A, PPP3CC, PRDX1, PRRG4, PRSS12, PSAP, PSD3, PTAFR, PTPRE, PTPRJ, RAB39A, RAB3D, RAB7B, RAI14, RALA, RAPGEF1, RARRES1, RASGEF1B, RASSF2, RASSF3, RBM47, RCSD1, RENBP, RFC4, RFTN1, RGL1, RGMB, RGS14, RGS18, RHBDF2, RHOG, RHOQ, RIGI, RIT1, RND3, RNF213, RNF228, ROBO1, RPS6KA2, RSAD2, S100A11, S1PR2, SAMD4A, SAMD9, SAMD9L, SAT1, SATB1, SCARB2, SDCBP, SEMA3C, SEMA6B, SEPTIN9, SERPINB2, SERPINB7, SERPINE2, SESN3, SGK1, SGTB, SH2B3, SH3BP2, SH3PXD2B, SHFL, SHISA5, SIGLEC1, SLC11A2, SLC1A3, SLC31A1, SLC36A1, SLC3A2, SLC43A3, SLC6A6, SLC7A2, SLFN5, SMIM3, SMYD3, SOD2, SORL1, SP110, SPAG9, SPEF2, SPHK1, SPIRE1, SPOCD1, SPTAN1, SQLE, SQOR, SRPX2, STAT1, STAT4, STK40, STX11, STX12, SUSD6, SWAP70, TALDO1, TCF4, TDRD7, TENT5A, TFPI2, TGIF1, THBD, THSD7A, TIFAB, TLK2, TLR1, TMEM106A, TMEM119, TMEM138, TMEM86A, TMTC1, TNFAIP2, TNFRSF1B, TNFSF15, TNIP1, TNIP2, TNNT1, TNS3, TOM1, TOR1B, TP53INP2, TPM4, TPRA1, TRIB1, TRIM21, TRIM22, TRIM5, TRPM8, TUBA1C, TUBA4A, TXN, TXNRD1, TYMP, UBE2L6, UNC93B1, USP12, USP18, UXS1, VASH1, VAT1, VAV3, VOPP1, WARS1, WASHC2C, WDR76, WTAP, XAF1, XIAP, ZC3H12C, ZCCHC2, ZFYVE16, ZNFX1

Column: DataSheet1.xlsx-top_allDEGs_annotated-96hpi-GeneID
Genes (483): A2M, ABHD12, ABL2, ABLIM3, ACOT11, ACSL1, ACSL5, ADA, ADAMTS15, ADAR, ADCY3, ADD3, ADGRE5, ADGRL2, ADH5, AGO1, AK4, ALAD, ALDH1A2, ALOX5AP, ANKRD13D, ANKRD44, ANP32A, ANP32B, ARHGAP31, ARHGAP4, ARHGAP9, ASAP1, ASS1, ATF3, ATF4, ATF5, ATP2A3, ATP2B1, ATP2B4, ATP6V1A, ATP6V1F, ATP8B4, BARX1, BASP1, BAZ2B, BCL2A1, BHLHE40, BLTP3A, BRI3, BST2, BTAF1, BTF3, BTG2, BZW2, C1orf21, CA2, CAB39L, CACNB4, CAMK4, CAPG, CARD19, CARHSP1, CAT, CBL, CCDC88B, CCL2, CCND1, CCND3, CD101, CD163, CD300LF, CD40, CD70, CD82, CD84, CDC45, CDC6, CDCA7, CDCA7L, CDT1, CENPV, CFLAR, CHD7, CHMP5, CHST15, CLIP4, CMSS1, CMTR1, CNDP2, CNIH4, CNN2, CNP, COL8A2, COL9A2, CORO1A, CORO1C, COTL1, CRELD2, CSRP1, CTNNBIP1, CTPS1, CTSD, CTSL, CTSS, CX3CR1, CXCL10, CXCL8, CYBC1, CYSLTR1, DAPP1, DDIT3, DDIT4L, DDX41, DENND2D, DENND4C, DHX58, DIP2B, DIRAS2, DLX3, DNAJA1, DNAJC1, DNM1, DOCK10, DOCK4, DOK2, DRAM1, DUSP4, DYNLL2, E2F1, EBNA1BP2, EHD1, EIF4EBP1, ELOC, EMP3, EPS8, EPSTI1, ESYT1, ETS2, ETV3, ETV5, FABP4, FABP5, FADS1, FADS2, FAM110B, FANCA, FARSB, FCAMR, FCHO2, FEN1, FES, FGD4, FH, FKBP4, FLI1, FLOT2, FLT3, FNIP2, FRY, FUS, GAPDH, GAPT, GBP1, GCNT1, GDF15, GINS2, GK, GLRX5, GM2A, GMPR, GNL3, GNPDA1, GNS, GOLPH3L, GPNMB, GPR35, GPX4, GRAMD4, GRINA, GRK2, GSR, GTF3C5, GYPC, HCK, HDDC2, HEATR5B, HK2, HMGB2, HMGN2, HMOX1, HNRNPAB, HP1BP3, HPCAL1, HSP90B1, HSPA5, HSPA9, IFI16, IFI35, IFI44, IFI44L, IFI6, IFIH1, IFIT1, IFIT3, IFIT5, IFITM3, IL10RA, IL15RA, IL1B, IL4I1, IMMT, IPCEF1, IQGAP2, IRAK1, IRAK2, IRF1, IRF5, ISG15, ITGAM, ITGAV, IVNS1ABP, JUNB, KCNN4, KCP, KIAA0930, KIF22, KLF3, KLHDC8B, KLHL6, KYNU, LAMP3, LAP3, LAT2, LDLRAD4, LFNG, LGALS8, LGALS9, LMNA, LONP2, LOXHD1, LPCAT2, LPXN, LRATD2, LRBA, LRRC45, LYZ, MAF, MAFB, MANF, MARCKSL1, MAZ, MCM2, MCM3, MCM4, MCM5, MCM6, MCM7, MCRIP2, MFNG, MFSD2A, MFSD6, MGLL, MITF, MMP1, MMP14, MOV10, MPZL1, MRPL3, MSC, MSH6, MT1E, MUC19, MX1, MX2, MYLK, N4BP1, NABP1, NAGA, NASP, NAV3, NCS1, NEDD9, NFKB1, NIBAN2, NINJ1, NLRC5, NQO1, NR1H3, NRP1, NRP2, NSMAF, NT5DC2, NUCB2, NUCLEOLIN, OAS2, OAS3, OASL, OGFRL1, ORM1, P2RX4, P2RX7, PACSIN2, PAK1, PAQR4, PAQR8, PARP10, PARP12, PARP4, PARVG, PCNA, PCNX2, PCOLCE2, PDE4DIP, PDGFRL, PDIA4, PDLIM2, PDXK, PECAM1, PFKFB2, PGD, PHACTR3, PHF10, PIK3AP1, PIM1, PIM3, PLAUR, PLB1, PLD1, PLD4, PLIN2, POC1A, POLD1, POLD2, POR, PPA1, PPARG, PPIF, PPIH, PPM1G, PPM1H, PPP1R15A, PRDX1, PRDX5, PRKACB, PRKCD, PRPF19, PRRG4, PRSS12, PSD3, PTPRJ, PYCARD, PYGL, QPRT, RAB3D, RAI14, RANBP1, RAP2B, RARRES1, RASGEF1B, RBL2, RBM38, RCSD1, RECQL4, RENBP, RFC4, RFC5, RGL1, RGMB, RGS14, RGS16, RGS18, RGS19, RHOG, RND3, RNF144A, RNF213, RNF228, ROBO1, RPS6KA2, RPS6KA4, RSAD2, RUVBL2, RXFP1, S100A11, SAMD9, SAMD9L, SAMHD1, SATB1, SATB2, SCD, SDC4, SDCBP, SEPTIN10, SERPINB2, SERPINB8, SESN1, SESN3, SH3KBP1, SH3PXD2B, SHISA5, SIGLEC1, SLBP, SLC11A1, SLC11A2, SLC15A2, SLC17A5, SLC20A1, SLC2A4RG, SLC39A10, SLC3A2, SLC43A1, SLC43A3, SLC44A1, SLC6A6, SLFN5, SMAD3, SMS, SMYD3, SNRPD1, SNX30, SOD2, SORL1, SPAG9, SPHK1, SPOCD1, SPTAN1, SQOR, SSBP2, SSRP1, STARD13, STAT4, STEAP3, STMN1, SUCNR1, SUSD6, TACC3, TASL, TCF4, TDRD7, TENT5A, TGFBR2, THBD, THBS1, THSD7A, TLR1, TM4SF19, TMEM86A, TMTC1, TNFAIP2, TNFRSF1B, TNFSF14, TNIP1, TNIP2, TNNT1, TOM1, TPM4, TPRA1, TRAP1, TRIB3, TRIM22, TRIM5, TSPO, TUBA4A, TXN, TYMP, TYMS, UBE2E1, UBE2L6, UNC93B1, UNG, UPP1, USP12, UTRN, UXS1, VAT1, VOPP1, VSIR, WARS1, WDR76, XRCC3, XYLT2, ZBTB20, ZC3H12C, ZFP69, ZFYVE16, ZMYND19, ZNF445

Column: DataSheet1.xlsx-top_allDEGs_annotated-96hpi-hgnc_symbol; DataSheet1.xlsx-top_allDEGs_annotated-96hpi-Label
Genes (484): A2M, ABHD12, ABL2, ABLIM3, ACOT11, ACSL1, ACSL5, ADA, ADAMTS15, ADAR, ADCY3, ADD3, ADGRE5, ADGRL2, ADH5, AGO1, AK4, ALAD, ALDH1A2, ALOX5AP, ANKRD13D, ANKRD44, ANP32A, ANP32B, ARHGAP31, ARHGAP4, ARHGAP9, ASAP1, ASS1, ATF3, ATF4, ATF5, ATP2A3, ATP2B1, ATP2B4, ATP6V1A, ATP6V1F, ATP8B4, BARX1, BASP1, BAZ2B, BCL2A1, BHLHE40, BLTP3A, BRI3, BST2, BTAF1, BTF3, BTG2, BZW2, C1orf21, CA2, CAB39L, CACNB4, CAMK4, CAPG, CARD19, CARHSP1, CAT, CBL, CCDC88B, CCL2, CCND1, CCND3, CD101, CD163, CD300LF, CD40, CD70, CD82, CD84, CDC45, CDC6, CDCA7, CDCA7L, CDT1, CENPV, CFLAR, CHD7, CHMP5, CHST15, CLIP4, CMSS1, CMTR1, CNDP2, CNIH4, CNN2, CNP, COL8A2, COL9A2, CORO1A, CORO1C, COTL1, CRELD2, CSRP1, CTNNBIP1, CTPS1, CTSD, CTSL, CTSS, CX3CR1, CXCL10, CXCL8, CYBC1, CYSLTR1, DAPP1, DDIT3, DDIT4L, DDX41, DENND2D, DENND4C, DHX58, DIP2B, DIRAS2, DLX3, DNAJA1, DNAJC1, DNM1, DOCK10, DOCK4, DOK2, DRAM1, DUSP4, DYNLL2, E2F1, EBNA1BP2, EHD1, EIF4EBP1, ELOC, EMP3, EPS8, EPSTI1, ESYT1, ETS2, ETV3, ETV5, FABP4, FABP5, FADS1, FADS2, FAM110B, FANCA, FARSB, FCAMR, FCHO2, FEN1, FES, FGD4, FH, FKBP4, FLI1, FLOT2, FLT3, FNIP2, FRY, FUS, GAPDH, GAPT, GBP1, GCNT1, GDF15, GINS2, GK, GLRX5, GM2A, GMPR, GNL3, GNPDA1, GNS, GOLGA8N, GOLPH3L, GPNMB, GPR35, GPX4, GRAMD4, GRINA, GRK2, GSR, GTF3C5, GYPC, HCK, HDDC2, HEATR5B, HK2, HMGB2, HMGN2, HMOX1, HNRNPAB, HP1BP3, HPCAL1, HSP90B1, HSPA5, HSPA9, IFI16, IFI35, IFI44, IFI44L, IFI6, IFIH1, IFIT1, IFIT3, IFIT5, IFITM3, IL10RA, IL15RA, IL1B, IL4I1, IMMT, IPCEF1, IQGAP2, IRAK1, IRAK2, IRF1, IRF5, ISG15, ITGAM, ITGAV, IVNS1ABP, JUNB, KCNN4, KCP, KIAA0930, KIF22, KLF3, KLHDC8B, KLHL6, KYNU, LAMP3, LAP3, LAT2, LDLRAD4, LFNG, LGALS8, LGALS9, LMNA, LONP2, LOXHD1, LPCAT2, LPXN, LRATD2, LRBA, LRRC45, LYZ, MAF, MAFB, MANF, MARCKSL1, MAZ, MCM2, MCM3, MCM4, MCM5, MCM6, MCM7, MCRIP2, MFNG, MFSD2A, MFSD6, MGLL, MITF, MMP1, MMP14, MOV10, MPZL1, MRPL3, MSC, MSH6, MT1E, MUC19, MX1, MX2, MYLK, N4BP1, NABP1, NAGA, NASP, NAV3, NCS1, NEDD9, NFKB1, NIBAN2, NINJ1, NLRC5, NQO1, NR1H3, NRP1, NRP2, NSMAF, NT5DC2, NUCB2, NUCLEOLIN, OAS2, OAS3, OASL, OGFRL1, ORM1, P2RX4, P2RX7, PACSIN2, PAK1, PAQR4, PAQR8, PARP10, PARP12, PARP4, PARVG, PCNA, PCNX2, PCOLCE2, PDE4DIP, PDGFRL, PDIA4, PDLIM2, PDXK, PECAM1, PFKFB2, PGD, PHACTR3, PHF10, PIK3AP1, PIM1, PIM3, PLAUR, PLB1, PLD1, PLD4, PLIN2, POC1A, POLD1, POLD2, POR, PPA1, PPARG, PPIF, PPIH, PPM1G, PPM1H, PPP1R15A, PRDX1, PRDX5, PRKACB, PRKCD, PRPF19, PRRG4, PRSS12, PSD3, PTPRJ, PYCARD, PYGL, QPRT, RAB3D, RAI14, RANBP1, RAP2B, RARRES1, RASGEF1B, RBL2, RBM38, RCSD1, RECQL4, RENBP, RFC4, RFC5, RGL1, RGMB, RGS14, RGS16, RGS18, RGS19, RHOG, RND3, RNF144A, RNF213, RNF228, ROBO1, RPS6KA2, RPS6KA4, RSAD2, RUVBL2, RXFP1, S100A11, SAMD9, SAMD9L, SAMHD1, SATB1, SATB2, SCD, SDC4, SDCBP, SEPTIN10, SERPINB2, SERPINB8, SESN1, SESN3, SH3KBP1, SH3PXD2B, SHISA5, SIGLEC1, SLBP, SLC11A1, SLC11A2, SLC15A2, SLC17A5, SLC20A1, SLC2A4RG, SLC39A10, SLC3A2, SLC43A1, SLC43A3, SLC44A1, SLC6A6, SLFN5, SMAD3, SMS, SMYD3, SNRPD1, SNX30, SOD2, SORL1, SPAG9, SPHK1, SPOCD1, SPTAN1, SQOR, SSBP2, SSRP1, STARD13, STAT4, STEAP3, STMN1, SUCNR1, SUSD6, TACC3, TASL, TCF4, TDRD7, TENT5A, TGFBR2, THBD, THBS1, THSD7A, TLR1, TM4SF19, TMEM86A, TMTC1, TNFAIP2, TNFRSF1B, TNFSF14, TNIP1, TNIP2, TNNT1, TOM1, TPM4, TPRA1, TRAP1, TRIB3, TRIM22, TRIM5, TSPO, TUBA4A, TXN, TYMP, TYMS, UBE2E1, UBE2L6, UNC93B1, UNG, UPP1, USP12, UTRN, UXS1, VAT1, VOPP1, VSIR, WARS1, WDR76, XRCC3, XYLT2, ZBTB20, ZC3H12C, ZFP69, ZFYVE16, ZMYND19, ZNF445

Column: DataSheet1.xlsx-top_allDEGs_annotated-96hpiVS8h-GeneID
Genes (392): A2M, ABL2, ABLIM3, ACOD1, ADAMTS15, ADAMTSL1, ADAR, ADCY3, ADGRE5, AICDA, AIF1L, ALOX5AP, ALPL, ANKFY1, ANKRD1, ANKRD18A, ANP32A, ANP32B, APCDD1L, AR, ARHGAP31, ASAP1, ATF3, ATP2A3, ATP2B1, ATP6V1A, ATP6V1B2, ATP6V1F, ATXN7, BANK1, BARX1, BAZ1A, BLTP3A, BRI3, BTAF1, BTG2, C1QTNF1, CA2, CAMK2N1, CAPG, CARD19, CARHSP1, CBLB, CCDC85C, CCL1, CCL7, CCP110, CCR1, CCR7, CCRL2, CD163, CD164, CD300LF, CD300LG, CD70, CD80, CD83, CDC45, CDC6, CDCA7, CDCA7L, CDT1, CENPV, CFLAR, CHDH, CHST15, CLIC4, CNN2, COL8A1, COLEC12, CORO1A, CPEB2, CPNE8, CRELD2, CREM, CSF2, CSF2RB, CSMD3, CTSD, CTSS, CXCL14, CXCL9, CXCR4, CYFIP1, DAPP1, DDI2, DDIT4L, DENND2D, DENND3, DIP2B, DLX3, DMP1, DNAJB6, DOCK4, DOK2, DRAM1, DYNC1I1, E2F1, EIF2AK2, EIF4EBP1, ELOA, ENTPD2, EREG, ERVK3-1, ESRP1, ESYT1, ETS2, ETV3, ETV5, EVA1A, EXO1, FABP4, FABP5, FAM163A, FCHO1, FCN1, FCRL2, FGL2, FHL1, FLOT2, FMNL3, FNIP2, FRY, FUT7, FYB1, GAPDH, GBA1, GBP2, GBP3, GBP4, GBP7, GCA, GDF15, GINS2, GK, GLDN, GLI3, GM2A, GNG11, GNG5B, GNPDA1, GNS, GOLGA8S, GRAMD1B, GRAMD4, H2BC17, H3C13, H4C4, HAGHL, HCRTR2, HIF1A, HIVEP2, HNF4G, HSP90B1, HTRA1, IBSP, IDO1, IFIH1, IFNAR1, IGF2BP3, IGFBP7, IL10RA, IL12RB2, IL13RA1, IL1A, IL36B, IL7, INA, IQGAP2, IRGQ, ITGA1, ITGAV, ITGB8, JAK1, JAK2, KIF22, KLF3, KLHDC8B, KRT78, KRT79, KYNU, LAMC3, LAT2, LGALS8, LIPA, LMNA, LNPEP, LRP12, LRRC45, LRRC4C, LRRC53, LYVE1, LYZ, MACC1, MAP3K5, MARCKSL1, MCL1, MCM2, MCM3, MCM4, MCM6, MCOLN2, MED13L, MGAM, MME, MMP10, MMP14, MMP3, MS4A4E, MSH6, MUC19, MYLK, N4BP1, NABP1, NAV3, NCF2, NCOA7, NCS1, NFE2L2, NFIA, NFKB1, NFKBIA, NFKBIZ, NIBAN2, NME8, NOTCH2, NR3C1, NRAP, NRP2, NSMAF, NT5DC2, NTRK3, NUP160, OAZ2, OGFRL1, P2RX7, PACSIN2, PAQR4, PAQR8, PARP4, PARP8, PDE4DIP, PDIA4, PHACTR3, PIK3AP1, PIK3R3, PITPNA, PKP4, PLCB1, PLEK, PLEK2, PLIN2, POC1A, POU4F2, PPARG, PPBP, PPL, PRAM1, PRDM1, PRF1, PRLR, PRRG4, PRRX1, PSD3, PTPRJ, PYCARD, RAB39A, RAB3D, RAB3IL1, RAI14, RANBP1, RAPGEF1, RARRES1, RASGEF1B, RASL12, RASSF4, RBBP6, RBM38, RBM47, RCSD1, RDX, REL, RENBP, RFC4, RFC5, RFX5, RGMB, RGS14, RNF128, RNF144A, RNF213, ROBO1, ROBO4, RUNX2, RXFP1, SAMD4A, SAMD9, SAMD9L, SAMHD1, SCAMP1, SCPEP1, SERPINA11, SERPINA9, SERPINB2, SERPINB7, SERPINB8, SH2B3, SH3BP2, SH3KBP1, SH3RF2, SHROOM3, SIM1, SLC11A2, SLC20A1, SLC2A4RG, SLC44A1, SLC6A17, SLC7A2, SLCO5A1, SLFN5, SMAD3, SNCB, SOD2, SOX12, SOX9, SP110, SPAG9, SPOCD1, SRGAP3, SRMS, SRPX2, SSH1, ST18, STAC2, STAT2, STAT3, STAT4, STC1, STMN1, STX12, SUSD3, SUSD6, TACC3, TASL, TCF4, TDRD7, TENT5A, TFPI2, THBS1, TIAM1, TLR1, TM4SF1, TM4SF19, TMEM106A, TMEM266, TMEM37, TNC, TNFRSF11B, TNFSF14, TNNT1, TNS3, TOR1AIP1, TP53INP2, TRIM38, TRIP12, TRPA1, TUBA4A, TUBGCP6, TXNRD1, UBL4B, UNCX, UPB1, USP12, USP9Y, UTS2R, VAT1, VCX, VNN1, VSIR, WDR76, WNT1, WNT5A, XIAP, XRCC3, ZC3H12C, ZFP36L2, ZFP69, ZFYVE16, ZFYVE26, ZNF215, ZNF618, ZNFX1

Column: DataSheet1.xlsx-top_allDEGs_annotated-96hpiVS8h-hgnc_symbol; DataSheet1.xlsx-top_allDEGs_annotated-96hpiVS8h-Label
Genes (396): A2M, ABL2, ABLIM3, ACOD1, ADAMTS15, ADAMTSL1, ADAR, ADCY3, ADGRE5, AICDA, AIF1L, ALOX5AP, ALPL, ANKFY1, ANKRD1, ANKRD18A, ANP32A, ANP32B, APCDD1L, AR, ARHGAP31, ASAP1, ATF3, ATP2A3, ATP2B1, ATP6V1A, ATP6V1B2, ATP6V1F, ATXN7, BANK1, BARX1, BAZ1A, BLTP3A, BRI3, BTAF1, BTG2, C1QTNF1, CA2, CAMK2N1, CAPG, CARD19, CARHSP1, CBLB, CCDC85C, CCL1, CCL4, CCL4L2, CCL7, CCP110, CCR1, CCR7, CCRL2, CD163, CD164, CD300LF, CD300LG, CD70, CD80, CD83, CDC45, CDC6, CDCA7, CDCA7L, CDT1, CENPV, CFLAR, CHDH, CHST15, CLIC4, CNN2, COL8A1, COLEC12, CORO1A, CPEB2, CPNE8, CRELD2, CREM, CSF2, CSF2RB, CSMD3, CTSD, CTSS, CXCL14, CXCL9, CXCR4, CYFIP1, DAPP1, DDI2, DDIT4L, DENND2D, DENND3, DIP2B, DLX3, DMP1, DNAJB6, DOCK4, DOK2, DRAM1, DYNC1I1, E2F1, EIF2AK2, EIF4EBP1, ELOA, ENTPD2, EREG, ERVK3-1, ESRP1, ESYT1, ETS2, ETV3, ETV5, EVA1A, EXO1, FABP4, FABP5, FAM163A, FCHO1, FCN1, FCRL2, FGL2, FHL1, FLOT2, FMNL3, FNIP2, FRY, FUT7, FYB1, GAPDH, GBA1, GBP2, GBP3, GBP4, GBP7, GCA, GDF15, GINS2, GK, GLDN, GLI3, GM2A, GNG11, GNG5B, GNPDA1, GNS, GOLGA8N, GOLGA8S, GRAMD1B, GRAMD4, H2BC17, H3C13, H4C4, HAGHL, HCRTR2, HIF1A, HIVEP2, HNF4G, HSP90B1, HTRA1, IBSP, IDO1, IFIH1, IFNAR1, IGF2BP3, IGFBP7, IL10RA, IL12RB2, IL13RA1, IL1A, IL36B, IL7, INA, IQGAP2, IRGQ, ITGA1, ITGAV, ITGB8, JAK1, JAK2, KIF22, KLF3, KLHDC8B, KRT78, KRT79, KYNU, LAMC3, LAT2, LGALS8, LIPA, LMNA, LNPEP, LRP12, LRRC45, LRRC4C, LRRC53, LYVE1, LYZ, MACC1, MAP3K5, MARCKSL1, MCL1, MCM2, MCM3, MCM4, MCM6, MCOLN2, MED13L, MGAM, MME, MMP10, MMP14, MMP3, MS4A4E, MSH6, MUC19, MYLK, N4BP1, NABP1, NAV3, NCF2, NCOA7, NCS1, NFE2L2, NFIA, NFKB1, NFKBIA, NFKBIZ, NIBAN2, NME8, NOTCH2, NR3C1, NRAP, NRP2, NSMAF, NT5DC2, NTRK3, NUP160, OAZ2, OGFRL1, P2RX7, PACSIN2, PAQR4, PAQR8, PARP4, PARP8, PDE4DIP, PDIA4, PHACTR3, PIK3AP1, PIK3R3, PITPNA, PKP4, PLCB1, PLEK, PLEK2, PLIN2, POC1A, POU4F2, PPARG, PPBP, PPL, PRAM1, PRDM1, PRF1, PRLR, PRRG4, PRRX1, PSD3, PTPRJ, PYCARD, RAB39A, RAB3D, RAB3IL1, RAI14, RANBP1, RAPGEF1, RARRES1, RASGEF1B, RASL12, RASSF4, RBBP6, RBM38, RBM47, RCSD1, RDX, REL, RENBP, RFC4, RFC5, RFX5, RGMB, RGS14, RNF128, RNF144A, RNF213, ROBO1, ROBO4, RUNX2, RXFP1, SAMD4A, SAMD9, SAMD9L, SAMHD1, SCAMP1, SCPEP1, SERPINA11, SERPINA9, SERPINB2, SERPINB7, SERPINB8, SH2B3, SH3BP2, SH3KBP1, SH3RF2, SHROOM3, SIM1, SLC11A2, SLC20A1, SLC2A4RG, SLC30A4-AS1, SLC44A1, SLC6A17, SLC7A2, SLCO5A1, SLFN5, SMAD3, SNCB, SOD2, SOX12, SOX9, SP110, SPAG9, SPOCD1, SRGAP3, SRMS, SRPX2, SSH1, ST18, STAC2, STAT2, STAT3, STAT4, STC1, STMN1, STX12, SUSD3, SUSD6, TACC3, TASL, TCF4, TDRD7, TENT5A, TFPI2, THBS1, TIAM1, TLR1, TM4SF1, TM4SF19, TMEM106A, TMEM266, TMEM37, TNC, TNFRSF11B, TNFSF14, TNNT1, TNS3, TOR1AIP1, TP53INP2, TRIM38, TRIP12, TRPA1, TUBA4A, TUBGCP6, TXNRD1, UBL4B, UNCX, UPB1, USP12, USP9Y, UTS2R, VAT1, VCX, VNN1, VSIR, WDR76, WNT1, WNT5A, XIAP, XRCC3, ZC3H12C, ZFP36L2, ZFP69, ZFYVE16, ZFYVE26, ZNF215, ZNF618, ZNFX1
